Source: Rummagene, which extracts columns of genes from supplementary tables. Genes are given as human symbols even where the study used another organism, and not in the table's order.

Genes (32): ANKRD1 C11orf87 C5orf46 CD36 CLDN11 CLEC2B CNTN3 COL14A1 CRISPLD1 EBF2 EMX2 EPB41L3 FMO3 IGFBP2 IL13RA2 ITM2A KCND2 KRTAP1-1 LAMA2 MAB21L2 MEOX2 MME MMP3 MOXD1 S100A4 SERPINB2 SFRP1 TGFB2 VCAM1 XG ZFPM2 ZNF521
Column: 13018_2023_3678_MOESM1_ESM.docx-0-Gene_Symbol
Caption: up-regulated and down-regulated DEGs in BM-DFATs compared with SC-DFATs are listed in Additional file **1**  Additional file 1: Table S1. Identification of the up- and down-regulated differentially expressed genes in BM-DFATs compared with SC-DFATs

Paper: PMC10007822
